Paper: PMC9286869
Gene lists read by software from the paper's tables and supplementary files (Rummagene). Names were converted to human gene symbols, whatever the organism studied; row order is not kept.

Column: ADB-27-0-s001.xlsx-S9_34b-5p_miRTarBase-Unnamed_6
Caption: = 6 mice self‐administering saline. Details of statistical analysis can be found in Table **S13**  Table S1 Results of smallRNAseq on NAc comparing vulnerable and resilient mice Table S2 Results of smallRNAseq on mPFC comparing vulnerable and resilient mice Table S3 Results of smallRNAseq on Nac comparing vulnerable mice with high motivation scores and resilient mice Table S4 Results of smallRNAseq on NAc comparing vulnerable mice with high motor disinhibition scores and resilient mice Table S5 Results of smallRNAseq on NAc comparing vulnerable mice with high persistence of response and resilient mice Table S6 Results of smallRNAseq on mPFC comparing vulnerable mice with high motivation scores and resilient mice Table S7 Results of smallRNAseq on mPFC comparing vulnerable mice with high motor disinhibition scores and resilient mice Table S8 Results of smallRNAseq on mPFC comparing vulnerable mice with high persistence of response and resilient mice Table S9 List of validated target genes for mmu‐miR‐34b‐5p according miRTarBase and results from GWAS on cocaine dependence in human samples Table S10 List of predicted target genes for mmu‐miR‐34b‐5p according miRSystem and results from GWAS on cocaine dependence in human samples Table S11 Results of enrichment of KEGG (Kyoto Encyclopedia of Genes and Genomes) terms in mmu‐miR‐34b‐5p target genes Table S12 List of validated target genes for mmu‐miR‐1249‐3p according miRTarBase and results from GWAS on related phenotypes in human samples Table S13 Statistical details from analysis shown in Figure 1 Table S14 Statistical details from analysis shown in Figure 2 Table S15 Statistical details from analysis shown in Figure 3 Table S16 Statistical details from analysis shown in supporting information Figure S1  Click here for additional data file
Genes (328): ABCD1 ABCF3 ABHD14B ABLIM1 ABR ADAM11 ADAR ADAT3 ADCY1 ADIPOR2 AGRN AHCYL2 AKAP6 ALDH3A2 ALG2 AMER1 ANGPTL2 ANK2 ANKRD12 ANKRD28 ANP32A APLP1 ARHGAP1 ARHGAP26 ARID2 ARID4A ARL15 ARRDC3 ASAP1 ASTN1 ATP5MF ATP6V1H ATXN1L AXL B3GLCT BCL6 BCL7A BDNF BLOC1S3 BPTF BRWD1 C17orf75 C8orf44-SGK3 CACNA1E CALD1 CALU CAMSAP2 CAMTA2 CBFB CBLN4 CBX5 CD93 CDC42SE2 CDIP1 CDK6 CDR2L CELF2 CELSR3 CEMIP CENPL CERCAM CHKA CLCN3 CNDP2 CNNM3 CNTN2 COMMD10 CPLX2 CPNE3 CPPED1 CREBRF CTDSP2 CTNND1 CTSA CXCL12 CYRIB DACT3 DBN1 DCLK1 DCX DDI2 DDX17 DHCR7 DNAAF9 DNASE2 DNM2 DOCK9 DTL DUSP11 EDEM1 EDEM3 EIF2AK1 EPB42 EPHA8 EXOC5 FAM156B FAM168A FAM168B FAM171A1 FAM185A FBXO9 FIRRM FMNL2 FOXJ2 FRMD4A FYCO1 GAB1 GABRQ GALNT15 GDAP1 GNAI2 GNAS GNPAT GPR173 GPR26 GPRIN3 GRIN1 GSTO1 HEATR3 HPCAL1 HUS1 IDH3B IGFBP3 IGFBP5 INSR IQGAP2 ITGA5 JAG1 JAM2 JPH3 KCNA1 KCNC1 KCND3 KCNQ2 KDM5A KIF5C KITLG KLF11 KLHL18 KLHL42 LDLRAD3 LGALSL LGR4 LHFPL4 LMNB2 LRIG2 MACF1 MAML3 MAP1A MAP3K7 MAPK4 MAPRE1 MAPRE3 MAVS MAX MBD4 MBD5 MED22 MET MFSD2A MGAT3 MICAL3 MIF4GD MLF2 MMGT1 MRM3 MTCL2 MYCBP2 NAPB NAV1 NCALD NCEH1 NEUROD1 NF1 NHLH1 NSD1 NUP210 OCRL OGT OPCML OPRL1 OTUD4 OXR1 PAK1 PAQR8 PCDH8 PDS5B PHC3 PI4KB PIN1 PKIA PLCH1 PLEKHA8 PLEKHB2 PNMA2 POFUT1 PPIF PPIG PPP1R16B PPP2R2C PREX2 PRICKLE1 PRKAG2 PRKD1 PROM1 PRRG3 PSAT1 PTPRD PTPRS PTPRU PUM2 RAB11B RAB14 RAB15 RAB21 RAB3C RAB6B RAB8B RALA RALGAPB RAP1GAP2 RASGRP1 REPIN1 RGS17 RHEB RICTOR RNF128 RNF141 RNF144B RNF4 RORB RPH3A SCAMP4 SCAMP5 SCO1 SDC4 SEC61A2 SEMA4B SEMA4D SEMA6D SEPHS1 SETD7 SFMBT1 SFXN4 SGPP1 SHISA6 SHISA7 SIRAL2 SKI SLC16A9 SLC30A1 SLC31A2 SLC35E2B SLC38A1 SLC48A1 SMCO1 SNW1 SNX16 SNX30 SOX4 SPAG9 SPTBN2 SRCIN1 SRP72 SRPRA SSRP1 ST6GALNAC3 STAC2 STK4 SWT1 SYT1 SYT2 SYT4 TAB2 TAOK1 TBC1D2 TBC1D22B TBC1D30 TECR TENM4 TESK1 TLCD3A TMCC1 TMEM109 TMEM131 TMEM184B TMEM72 TMEM87A TMOD2 TNRC6B TP53I11 TPPP TRAF3 TRIM36 TRMT10A TRPM3 TSLIG2 TSPAN31 TSPYL1 TTYH3 TUBB TXNL1 UBE2L5 UBP1 UGGT2 USP4 VCL VPS9D1 WIPF2 WNK1 XPR1 YWHAG ZBTB43 ZBTB6 ZC3H14 ZDHHC17 ZDHHC18 ZFC3H1 ZFYVE27 ZNF160 ZNF174 ZNF317 ZNF446 ZNF532 ZNF579 ZNF704 ZNRF1 ZYG11B
